Paper: PMC9981214
Gene lists read by software from the paper's tables and supplementary files (Rummagene). Names were converted to human gene symbols, whatever the organism studied; row order is not kept.

Column: crc-21-0126-s01.xlsx-TableS1A-Human_Stromal_Signature_gene_of_the_ESTIMATE_algorithm
Caption: we were able to map 130 and 141 genes to their mouse orthologs, respectively (**Supplementary Table S1**)  Table S1-S2  Click here for additional data file
Genes (137): ABCA6, ACTG2, ADAM12, ADAMTS5, AIF1, AOC3, APBB1IP, ARHGAP28, ASPN, ATP8B4, BGN, BTK, C1QA, C1QB, C3AR1, CCN4, CCR1, CD14, CD163, CD200, CD248, CD33, CD86, CD93, CDH5, CH25H, CILP, CLEC7A, COL10A1, COL14A1, COL15A1, COL1A2, COL3A1, COL5A3, COL6A3, COL8A2, COMP, COX7A1, CSF1R, CXCL12, CXCL14, CXCL9, DCN, DDR2, DIO2, ECM2, EDIL3, EDNRA, EGFL6, EMCN, ENPEP, ENPP2, ERG, F13A1, FAP, FASLG, FBLN2, FCGR2A, FCGR2B, FMO1, FOXF1, FPR1, FRZB, GIMAP5, GREM1, HDC, HEPH, HGF, IGF1, IGSF6, IL18R1, IL1B, ISLR, ITGAM, ITGBL1, ITIH3, ITIH5, ITM2A, KCNJ8, KDR, LDB2, LMOD1, LRRC15, LRRC32, LUM, LY86, MAF, MFAP5, MMP3, MS4A4A, MS4A6A, MSR1, MXRA5, NOX4, OLFML1, OLFML2B, PAPPA, PCDH12, PDE2A, PDGFRB, PIK3R5, PLXDC1, PLXNC1, PRKG1, PTGER3, PTGIS, RAMP3, RARRES2, RASGRP3, RGS4, RSAD2, RUNX1T1, SAMSN1, SCUBE2, SERPING1, SFRP4, SGCD, SH2D1A, SIGLEC1, SP140, SPON1, SPON2, SULF1, TCF21, TFEC, THBS2, TLR2, TLR7, TNFSF4, TNN, TRAT1, VCAM1, VSIG4, WNT2, ZEB2, ZFPM2, ZNF423

Column: crc-21-0126-s01.xlsx-TableS1B-Human_Immune_Signature_gene_of_the_ESTIMATE_algorithm
Caption: we were able to map 130 and 141 genes to their mouse orthologs, respectively (**Supplementary Table S1**)  Table S1-S2  Click here for additional data file
Genes (141): ADAM8, ADCY7, ALOX5AP, AOAH, ARHGAP15, ARHGDIB, ARHGEF6, BCL2A1, BIN2, CASP1, CCDC69, CCL5, CCR7, CD2, CD247, CD27, CD300A, CD302, CD37, CD3D, CD48, CD52, CD53, CD69, CD74, CLEC2B, CLEC4A, CORO1A, CST7, CSTA, CTSS, CYBB, DOCK2, EMP3, EVI2B, FCER1G, FGL2, FGR, FLI1, FYB1, GBP1, GBP2, GIMAP4, GIMAP6, GLRX, GMFG, GMIP, GNLY, GPR65, GZMB, GZMH, GZMK, HCK, HCLS1, HLA-B, HLA-DMA, HLA-DPA1, HLA-DPB1, HLA-DRA, HLA-E, HLA-F, HLA-G, IFI30, IKZF1, IL10RA, IL18RAP, IL2RB, IL2RG, IL32, IL4R, IL7R, IRF8, ITGA4, ITGAL, ITGB2, ITK, KLRB1, KLRK1, LAIR1, LAPTM5, LCK, LCP2, LGALS9, LILRB1, LILRB2, LPXN, LSP1, LST1, LTB, LY96, LYZ, MAFB, MFSD1, MICAL1, MNDA, MSN, MYO1F, NCF2, NCF4, NCKAP1L, NFKBIA, NKG7, P2RY14, PLEK, PRF1, PSTPIP1, PTGER2, PTGER4, PTPRC, PTPRCAP, PTPRE, PVRIG, RAB27A, RABGAP1L, RAC2, RASSF2, RGS1, RHOG, RHOH, RNASE6, S100A8, S100A9, SAMHD1, SELL, SELPLG, SH2B3, SLA, SRGN, TAP1, TCIRG1, TGFB1, TNFAIP3, TNFRSF1B, TPP1, TPST2, TRAF3IP3, TYROBP, VAV1, VNN2, WIPF1, ZAP70
